Gene lists read by software from the paper's tables and supplementary files (Rummagene). Names were converted to human gene symbols, whatever the organism studied; row order is not kept.

Genes (318): HSF2, CD3E, ITGB7, NPY1R, RAB22A, TNFRSF1B, SLC25A1, OR5B17, OPN1MW2, APP, ALB, ROCK1, IQCB1, FGB, KCNC2, IRF6, DCC, PEX14, PTPRC, TLR8, RNF44, CPSF3, PRAG1, MYO1E, PYM1, POLR2J, MYOD1, KLF2, NFIB, FGF10, ME1, CSK, RGCC, ANAPC7, FKBP1B, CCL13, CCR2, SGCE, MYH9, FLOT2, SPRED1, TFAM, TTLL6, RRP9, BMP2, GPR173, PSMB7, LPL, AP2A1, OR11G2, PTPRS, PSMC6, PLAU, CHEK2, CD276, BARD1, FASTKD5, LAMA3, IGF2, SLC25A21, JAK2, PXK, FBXL15, RAN, PRKCA, WDTC1, NDUFA6, HESX1, IMPACT, ATP1A4, TGFBR1, ZNF805, NPM1, SMAD1, GLI2, GRM5, SPAG9, PCNT, CASP14, HNRNPD, TNFSF14, FBN1, SYT3, TRAPPC1, RANBP3L, RIGI, FNBP1L, NKX3-1, SERP1, ATP1B3, MAP3K15, RNF144A, EPHA10, EGFR, EDA2R, ANAPC16, SPNS1, GALNTL6, LARP4B, OR4X1, CCNT2, RASSF2, EDNRB, FBXO32, DDX3X, PHKA1, RUFY1, DVL1, GABPA, NGFR, PRICKLE1, FCN3, CAB39, SYT4, PDE5A, CCNH, DMBT1, DSP, PVR, TICRR, AMPD3, WIPF1, SPATA2, SPTLC1, BEND3, ACVR1C, HAND2, EXOSC4, CNGA4, DROSHA, ARHGDIG, PLG, QPRT, PRNP, FGFR1, AIF1, DNAAF19, NODAL, IDE, NOMO2, SLC38A1, BLOC1S2, ATP5MK, IL6ST, CXCR1, PRKAG1, HDAC2, EIF2A, CHRNB4, PAX8, GPR21, GP1BA, FGF6, ETS1, LHFPL5, MET, CALM1, PIGZ, SIGLEC6, ABL1, SULT1A3, ASB2, TYRO3, DNAJA3, CAT, FAS, CTTN, ABR, ABHD3, TNFRSF11B, RPL23, CDK5R1, CDC45, IL36R, SCN11A, NANOS3, DLK2, TP53RK, MACROH2A1, FZD4, TNFSF11, DEAF1, LANCL1, GMPPB, TEX15, CIT, ATG5, ANKRD28, TRIM27, KDM1A, ABCC4, SOX11, FAM89B, EPHB6, PABPC4, CELF4, TOLLIP, SRGAP2, STK11, TBX4, DHH, XCR1, DNM2, HCLS1, UBE2B, C5AR2, STARD13, WDR48, RPL22, DLST, ACP2, XPR1, CPT1B, PITPNM2, TRIM34, PPP4R3A, PTGIR, PIKFYVE, DNMT3B, PPT1, PSMD1, TOP1, RGSL1, XRCC2, MLXIPL, AVPR1A, CDC42EP3, MORC3, TTN, ZC3HAV1, CAPRIN1, KASH5, MRPL42, SELENON, ICE1, INO80, HMGA2, ARID4B, AP2B1, LHCGR, ARF4, EIF2B4, GSK3A, SLC5A1, SMG7, TNIP2, FLRT2, ERCC8, RTN4R, HNMT, CTSW, SLC25A47, GRIA3, SORBS3, ENO1, CFAP46, KCNH7, CREB3, ADAR, GLCE, U2AF2, EPS8L2, ADRA1B, MRPS18A, NLGN4X, UBC, COX6C, RAP1B, IDH3A, PPP1R13B, OCRL, F5, PLAUR, RLN2, LRRCC1, HFE, ITPR1, TMEM38B, DRD2, PRKD2, DDX54, S100A4, RARA, GHRHR, MRPS24, TGFB2, TRAF3IP2, KIF11, FANCG, XAF1, PLEKHG5, WNT3A, TSPAN12, TRIM36, MAP2K2, RDX, SLC25A53, CHRM3, THRB, ZBTB16, JMJD6, WNT1, IL12RB2, TRPC5, ADCY2, HOMER3, IL36A, ABCA7, SNRPF, RAB3A, GAPDH, DRGX, GHR, DCD, KLHL1, RAP1A, STXBP5, SEC11C
Column: pone.0200003.s006.txt--Unnamed_495

Genes (319): TARBP1, NLE1, CALHM5, POLDIP3, CDH3, WNT7B, IBSP, OR2Z1, SEMA4F, RPS27A, ACTR5, DLD, AFF2, DPEP1, CD244, DKK1, PDGFB, RTN4R, GPX1, PLA2G1B, GSTA3, ATP6V0A2, SUPV3L1, DMTN, ZBTB17, NFATC4, CCL23, KIFAP3, OR5AU1, DDX4, SLC39A12, OSBPL11, PHLPP2, SOX8, SEC61A1, PHB1, KIF2C, CDC16, FBXW8, TGFB1, NTRK2, CD40, RNH1, CBLL1, CHP2, RIN1, MMP9, PDHA2, ERCC2, FBL, FBXL7, PRKN, ERCC6L, AKR1C2, EP300, CHMP2A, SHANK2, DPYSL3, HEY1, ALDOC, HLA-DQA2, FLNA, GJA1, NR0B2, MAPK9, SCAMP2, SCD, PRPF8, PPP3CC, HDDC3, BIRC5, SLCO1C1, CEP57, OPHN1, OVOL2, CRYBA1, ZNF675, CAV1, PAFAH1B1, SNX7, LRAT, C1QL4, NLGN4Y, ANXA13, ARHGAP35, CLP1, BOC, BTC, CENPP, NDUFA2, IFNA2, LTA, ZBTB1, CEBPB, RNASEL, ACOD1, MICAL1, NEK3, TBC1D30, EIF5B, ALOX12, YIPF3, BMP15, SLC4A5, PFKFB4, DUSP1, ABCA1, TAS2R16, TOX4, KCNN2, LRPAP1, OSCP1, CPA2, ASIC2, STXBP1, RAB12, SHOX2, FXYD4, CD40LG, OR2G2, MLC1, DCX, JUN, YWHAZ, TGFBR1, ZNF622, WASF2, CA9, CLEC3B, PRELID1, PRKCA, OR2D2, SNW1, CTNND2, XAF1, BLM, ATP5MC3, NRXN1, IFNA8, RARG, SERPING1, CCDC39, UBE2N, ARPP19, UQCC2, ROBO1, CCT6A, MAPK8IP1, JTB, FKBP1B, CREB3L4, CD58, NDUFB11, BLOC1S3, PRSS21, GABRE, USP36, GOLPH3L, OR2A7, SET, EFNB1, PPP1R1C, EMSY, DUOXA2, CALCA, AURKB, MAPT, TGM2, COX4I2, AMELY, POLR2M, GC, BAD, LY86, CCNB1IP1, NPM1, FGF18, INPP5D, UVRAG, AQP5, CADPS, PF4, HMGCS1, DENND1B, PLXNB1, NKX2-1, SEMA4A, OSR2, SIRT1, GLRB, DEFB1, VAMP2, TRIB2, MYOG, SLC17A7, HTR2B, FGFR1, SNX4, GADD45GIP1, H2AC6, FER, HSPA2, USP37, PIGH, CIB2, ACHE, KIF5B, JCHAIN, RAB33B, EIF5A, ACVR1, RANGAP1, BBS10, AKNA, EIF2B5, NIP7, RDH8, ZHX1, SLC30A4, ATP2A3, ZBTB16, HAND2, NFASC, COMT, JAG2, YBX1, THEMIS, RTF1, HS3ST5, CORO1B, NSFL1C, OR10V1, GAD1, VCAM1, NDUFAF6, ARHGDIA, ITGA2B, VAV2, RAE1, CDC5L, PRKCD, FOLR1, VHL, CD28, VLDLR, OR10G6, CENPA, ARRB2, SMPD4, CDC40, BCL2L1, POLR3F, SLC28A3, PDX1, CALB2, EZH2, CACNA1D, CYP51A1, AARSD1, G6PC3, AHNAK2, OGDH, PRPF6, MC1R, AGBL2, BPY2B, GPS1, CD3G, PTH1R, PARP1, SLC2A1, SLC12A9, CD86, LDLRAP1, RING1, TYW5, SLC18A1, PSMB4, PDE5A, GRM7, DNASE1L3, TSPO, CLPX, HNRNPR, BMP7, U2AF2, GATD1, SMYD2, HMGB1, RTN4, SLC6A4, FNTA, NLRP12, SIGLEC8, KDM3A, DNMT3B, HAP1, RBBP7, DYNC1LI1, MAPK4, MICAL2, PPP1R26, MARK2, F2, DNAH17, H1-1, TIMP4, FOXB1, STXBP2, OR2A5, STK25, PSMA1, IFNG, GATA5, ACVRL1, L3MBTL1, WWP1, SEZ6, RXFP4
Column: pone.0200003.s006.txt--Unnamed_496

Genes (321): GPR20, PTGIS, KIFC3, ARAP2, GATA3, RASGRP1, IL5, ABCA6, CCL3L3, DCTN2, CHST6, PTPRG, GCNT4, ADORA1, PEMT, GNAO1, HJURP, MYO5A, MYO18A, C2CD4C, CXCL9, HECTD1, PTTG2, GRB2, HNRNPU, ABCB4, EGLN2, RAB11FIP5, TPD52L2, SERPINA11, TCF7L1, CAV3, CSNK1A1, AHI1, JAK2, ZFYVE16, IL17RA, LDB3, SUMO1, KCNG3, ADCY6, TBC1D12, PRMT2, EDN1, WDR48, ALS2, INA, NLGN2, SLC22A7, KNTC1, CAMK1D, VCP, CLDN19, PCDH15, RAPGEF3, RAD50, EFNA5, PRKAR2B, SSTR1, IL7R, RPGR, WNT7B, ART1, TCTN1, ACD, SCAMP1, OR8A1, AKIRIN2, FRYL, FCHO2, ETV5, TOP2B, EIF2AK2, ZSWIM2, TRAPPC6B, TAOK3, APEX1, GNB1, LTA, CALM3, SAMSN1, NFE2L1, CFTR, MMP16, HMGN1, PIGQ, CLN8, GALNS, MYO16, RBBP7, NCOA2, AP1G1, XCL1, ATP1A2, ARHGEF2, HEPH, TGFB2, SIAH1, MMP11, SEMA6B, C5AR2, FANCE, HDAC4, EBF1, DAPK3, SHH, RPL22, CCL19, WT1, CASP10, MRPL42, OVOL2, ATP6V1F, NUDT5, SEMA3F, ICAM1, CLK1, RETREG1, WDR97, ART5, BRD7, INPP5F, FN1, ARL13B, LNPEP, IFT54, BRD8, YWHAB, HLA-E, COPS2, RBM44, NPM1, SYT2, PIK3R4, IRS1, FGF6, UBE2G2, GHR, INPP5J, PXN, P2RX5, DNAJC24, STAT3, TXK, NCKAP1, ZYG11B, TSPAN10, TIMM17B, OS9, CYP2J2, C4B, PTGIR, AHSG, SPICE1, BRCA2, CCR7, MAPK1, SLC8B1, GRB10, SMPD1, GATA6, LACRT, RAN, MAP2, FES, TFDP2, OR8K5, ACTG1, C1QBP, ECRG4, FXN, APP, RPL19, PLCH1, GK, NCK1, KRT27, GPT2, GPR158, SYNGAP1, HMOX1, CYB5A, EBF4, KBTBD7, CENPV, IL12B, MAN1B1, ROCK2, LAMA1, GPR3, BCL2L11, NID1, CDH1, PIK3AP1, MTERF4, CLDN1, PAF1, SPTBN1, ILK, MTMR2, NUMBL, ANGPTL8, ADH1C, HJV, DXO, FEZ2, LMBRD1, BNIP3L, GNAI1, TBC1D32, LIMS1, OCSTAMP, EIF2D, RACGAP1, MRPS25, ABL1, CDC42, NDUFS6, KCNMB4, AMH, UBAP1, CP, GPR173, KCNIP3, APOH, SERINC5, DNAI2, SPATA19, SRR, SRF, SPPL2A, VRK3, CDY2B, TPTE2, HEY2, CHN1, FOS, PUM1, RPS4X, LRP5, SC5D, IFITM2, IL36RN, CD247, TBX1, ENY2, ADCYAP1, RBPJ, NRAS, SEC23IP, PARK7, CX3CL1, MBP, DRD2, UTP20, CIMAP2, REST, FBXL3, SLC12A5, CDC14B, PHB1, ARL6IP4, LHB, ZNF703, HSP90AA1, NFATC2IP, MED12, MLH3, H3C2, BDH1, HLA-C, ATP6V0D2, KCNH1, PTCH1, MYC, GRAP, BRCA1, EML2, YLPM1, OR4M2, ARL2, ADAM29, TRIM8, NKX3-2, RPS14, UTRN, CCNK, PTCD2, ATP2A3, ERP44, GRIN2C, FGF8, MUC12, VEGFA, RASD1, SARNP, CTSA, ADGRB1, CAV1, GP1BB, GRIA3, MAPK8IP1, DNAH7, TAOK2, TULP3, PCDH17, UFL1, CNBD2, TCF7L2, INSR, MRPL24, LAMA5, SYTL1, EFTUD2, TNIK, SLC6A16, CPNE6, OR51T1, GTF2F2, SMC3, SIK1
Column: pone.0200003.s006.txt--Unnamed_497

Genes (315): SRC, RAC1, AGER, DUSP16, NTM, MBTPS2, GHRL, OR13C4, GALNT3, PTPRK, PTPRE, DDX60, GAB1, TRAF7, RHEB, CHRNA7, ATP12A, CDC5L, RASA2, LYN, LMNTD1, PGK2, DACT3, TAF7, ERBB4, APOC3, ALPK2, KDM1A, EFNA5, LRRC7, NR2C2, ATP10A, SERINC4, ELF4, LPIN1, GPI, ADIPOQ, CCR2, CAMLG, TBC1D5, CD44, RAG1, RPS8, RNASE7, ATP1A1, INTS13, EBI3, PCBP2, MAD1L1, MYLK2, ASAP1, TBATA, HDAC6, SMARCA5, CAV3, TRPM8, EPB41L3, CDK16, PHGDH, SYNJ1, H2AC25, TGFB3, H3C8, PRC1, OR51F2, ASMT, PTK2, CTSZ, MPPE1, RILP, SKOR2, UBE2C, L1CAM, GLYCTK, TCHP, BMPR1B, KCNG4, SPN, EPHA3, GALNTL5, HCN1, SCARF1, GPR45, CHRNA2, ECT2, GPR132, OR51A4, NUBPL, NEURL1, SH3BP4, DHFR2, PELI1, HLX, SPART, SLC16A11, LMOD1, PTK2B, SOX12, OR1A1, JHY, MED21, FADD, OR4F6, CLN8, SSBP3, CRABP2, LTB, CRP, RAB13, PTGES, SMAD1, CTR9, NCAM1, ASS1, BMAL1, ZPR1, IL1B, FRS2, PIM3, ITGB2, NEDD4, SLC9A1, GRIN3B, HNRNPU, UBE3A, CD86, RAPGEF1, GATA3, FOXN4, UBQLN2, STAT2, KLK14, RPL26, FIS1, GTF2H3, DENND5B, SERTAD1, BOK, EXO1, PLK1, ARID4B, TRAF2, SNCA, DCN, NDST3, ITGB1, DDX3Y, FCGR3B, SLC29A3, ADCY7, PROS1, WRN, ARFGAP1, INCENP, FZD5, VAMP3, GTF3C1, RFT1, USP3, FSCN1, EHF, EHD3, CHDH, ATP6V0D2, IGFBP2, OR6K2, LMO4, POT1, GCK, TAF9, MAPK14, SLC38A2, CSK, ST6GALNAC5, PRSS2, USP9Y, SNAI2, SLC39A14, ANGPTL4, CHGA, PHF23, MLANA, KCNMA1, UCP3, WNK3, TPO, EDDM3A, HMGA1, POLE3, EIF3H, LRRC4B, TNRC6B, BUB3, KIRREL3, PRKCE, AP3D1, CPOX, JAM3, KIF14, HOXC6, FLG, NCF2, IL23A, AIM2, FCN1, SHC2, FOXC2, CAMK2A, VAMP1, PEX14, ESRP2, BCL10, C1QL4, GDF7, SMARCB1, CNGA4, CEP78, UBD, RB1, PDPK1, NFYC, DNAI2, CATSPER2, DOCK1, ELMO1, VHL, CDK12, GLI3, FUZ, SCFD1, NR4A2, TRDN, PSMD5, DPEP1, TSC1, RC3H1, ZNF714, TBX21, MTHFS, SYNCRIP, SLIT2, CTSB, SLC34A2, GDI2, NOBOX, IL10, GP6, OR2A4, DYNC1H1, IRS2, MAPK8IP3, LILRB2, PHACTR2, STK25, PNPLA4, SOX10, MAP2K6, SNX10, BLMH, UBE2R2, SEMG2, KRAS, KIR2DS2, MYH7, ATP6AP2, GTF2F2, KCNQ1, BET1L, HLTF, USH1C, CREB1, RTN2, ONECUT3, ANAPC10, EHMT1, KCNH2, MYLK, FASTKD2, CYP2A13, NGFR, IRF1, NR1D1, PSMB6, GAL3ST4, CD4, ATP6V0A1, VCY, MYPN, STAT5B, PPOX, CCL5, PCSK7, DERL2, B3GNT6, IL21, GCC2, CH25H, TUBGCP3, SLC26A3, FPR3, RHOT1, MYL11, PDGFD, EPHA5, KIF13A, RFX1, SLC25A38, CCNT2, MAGED1, PIM1, MRPS6, GLIS2, CIDEB, PSMB9, BMPR2
Column: pone.0200003.s006.txt--Unnamed_498

Genes (312): SLC1A2, RASGRP1, MRPL19, PSMD8, STAT3, TLR1, FGFR4, TUBD1, PCNT, TPI1, UCN, SIN3B, FGFR1, LPAR1, MAD1L1, FGF8, PIGR, EIF5B, BICDL1, SDCBP, KCNC1, DLG1, USP44, DCLK1, RIMS2, ADORA2B, SLC38A9, SFPQ, USP16, PKN2, TNFSF4, RAB5A, TLR2, ZP2, OPRM1, SCG5, DDIT3, DOCK5, PLK1, ARPC4, SERPINE2, DHDH, EIF4A3, CLEC1B, FKBP1B, HDAC4, KLC3, CCNC, LARP4B, TSKU, APEX2, THBS2, PRDX2, NEK7, PLAGL2, SOCS1, DHFR, NDN, MTMR3, B9D2, SYT5, OR5T3, USP8, SNX1, SLC35B4, RNF216, SLC11A1, CASP8, SLC9A4, JAG1, PDGFRB, TSPYL1, KCNT2, TBL1XR1, VPS29, OR51A2, ENPP2, ACKR3, BTNL8, RIPK2, ZNF385A, RREB1, ATP1A3, EIF3K, FOSB, MMAA, SCAMP5, HDAC2, SLC35B3, MTFP1, RICTOR, HDGF, MYADM, CDH4, FGF7, CCL3, NRG2, NAPEPLD, ARHGAP35, B3GNT3, NANS, LACRT, TAF7, CAMK2D, CTSK, BST2, SIPA1L1, COL6A3, FGG, TASOR, ATP2B4, RPL11, RNF125, BFSP2, CNGA1, STUB1, SIAH2, RAB1A, MYH3, PHB2, MDH2, IGF2BP1, SETD3, TSC2, PSME2, SCN3B, CACNA1A, CAMK2B, CTHRC1, LRP8, TBC1D9, HLA-E, VAMP2, LRSAM1, ANK3, TBX1, SLC44A2, DIAPH3, REPS2, DCUN1D4, PPP3CB, PRKX, NHERF4, HTRA2, PHF13, EIF2S1, BMPER, RHOT1, NR2F2, CBLL2, FZD2, ELF1, PTPN22, FIG4, SLC8A1, ACTA2, PRKACA, SLC26A3, HSPA1L, FARSA, NDUFA13, COL3A1, FBXO32, EVL, STK38, UQCRC2, SLC25A13, ADAM2, CLDN3, NOS1, CASP5, IRF3, WNT2B, OR8B4, H4C16, CCDC22, RHBDD3, CEP57L1, CENPF, USP4, KLRC4-KLRK1, CDX4, INPP5D, OR4B1, HOOK1, ARL3, PCGF6, RAB33B, KDM1A, NABP2, DKK1, MAPK8, NTSR1, ARX, OXSR1, SFRP1, NLGN4X, RAMP2, H4C3, NNT, IFRD1, GABRG2, SPSB4, HYDIN, MAML3, PCNP, CDHR5, OR2Y1, CMAS, RC3H1, CYTH2, MCF2L, GCNT3, NIPAL1, RGS4, CYP1A2, TNFRSF1A, PGA3, OGFOD1, ANXA8, FOXF2, AKAP9, CARTPT, IL15, SGMS1, OR4F15, PKN1, SLC25A6, CACNB4, RPL3L, HADH, PRC1, CNGA4, ATP1B3, TSPAN10, IL4R, CD2AP, GADD45A, CAV1, BOK, NECTIN1, AIFM1, FZD5, DNAI1, NOD1, GHRH, RXFP2, USP37, ATRAID, KCNQ1, SRSF12, COL2A1, PARK7, GPATCH2, HOXA5, MCRS1, CNGA3, RP2, HYAL3, FKTN, OR4F17, PSMB7, CCL11, P2RX3, MYO1B, THBS1, GSTP1, GPC5, MRPS28, ENPP1, HAL, PPP1R8, CYP4F11, HACD2, PSMC2, SLC40A1, SRP68, ZC3H12A, PAX5, TNS3, ERBB2, BAMBI, MAD2L2, EFCAB11, GRIN3A, SPINT1, PPP1CC, GH1, SYNGAP1, PDE2A, RBM15, DPEP1, TFPI2, LNX1, SLC9C2, KAT5, BMP6, RCC1L, SCRN3, STEAP4, CORO2A, OPTN, CRABP1, POLR2F, NRROS, NPM2, PDIA2, SQSTM1, CYP26B1, BMP3, ATP5ME, OR51T1
Column: pone.0200003.s006.txt--Unnamed_499

Genes (309): INO80, TAAR5, NCOA4, ENPP4, APP, PTK2B, ABI1, EPO, NGB, CERS4, CHD5, LRSAM1, MUC1, ERBB2, DVL1, DSTYK, RPL36, GTPBP1, ITPR1, ELOVL1, CEACAM1, PLCB1, BIRC3, BSPH1, PTCH1, ITGA3, RPS13, SUMO2, PRKRA, RPL12, TRPV4, TGFBR2, SMAD4, ZBTB42, TAC4, PRKCD, OR2T2, CSPG4, SDHA, KCNK2, RPS26, ATP1B2, RAF1, SLC9A6, GGCX, LBP, VPS35L, USP47, SOX10, SVEP1, UBB, CFTR, SNX5, GJB6, ADCY5, SPINK14, VAV3, HECW1, OR13C4, ING4, PIGL, MAPK14, TFDP3, ST14, SPINK5, ITGAV, HHEX, NPEPPS, KLF4, XCL1, PDGFB, PPM1B, ULBP2, VCX, GEN1, FKBP15, UPF1, VLDLR, DERL3, PBX4, KMT2E, ANAPC4, OR1C1, SERPINF2, SLC25A18, WAS, ERG28, UBE2L6, CASP8, CATSPER1, KATNIP, PSMB5, AFG3L2, GADD45A, TOLLIP, TNFRSF1B, GCKR, CNTLN, PTPN6, RUNX1T1, ATP7A, SH3YL1, RPTOR, CLDN18, SNAP29, TEAD3, MICB, PRLHR, GINS2, CLIC4, AGT, COPS5, PARP3, SLIT2, SNCA, TLX2, CYP2W1, BMPR1B, RHOT1, PHF1, ARID1B, BGN, RAB18, IGFBP5, POLR2A, TAB3, CKAP5, HELZ2, GLI3, TONSL, VRK2, FZD4, ADA, KCNS3, NCOA1, CD244, SIGLEC12, EFS, MARK4, WDR36, AKAP8L, ENO3, SIX1, SNX6, PGAM2, BAK1, CCDC88A, LGALS9, SEMA4A, KIF5A, TIMM50, STBD1, TXNRD2, GSN, HTN3, TPM1, SOX4, KLHL7, NPAT, UBE2O, SLC30A2, INHBA, TMUB1, NT5DC1, PAX2, PPP2R5E, SLCO5A1, GGCT, IL21, LTA, DDR2, SSR1, LHCGR, PLA2G1B, ALDH3A1, EDAR, UNC13C, PRAMEF10, DDB2, PAQR3, DNASE2, LSM2, PIM3, OR9G4, SLC10A2, PRNP, HIF1A, EGLN1, RAB11FIP1, NFS1, H2BC12L, SLC22A4, NRXN1, TAS2R45, HORMAD1, CELSR2, UNC13B, KLK8, RASGRP2, CATSPER3, FEZF2, PDE2A, SMPD1, MVD, CDK2, CATSPERD, TRPV1, UQCC2, TUFT1, PAG1, CYP1A1, MKKS, TOR1B, NOTCH1, RAB43, RXFP3, SGK1, PCSK9, VRK1, H4C13, BPTF, ZNF202, VAPB, NDUFB10, DMBT1, TIPE3, IL1RAPL1, PGAM4, F2R, PEX13, FARSA, FBXW11, BASP1, PRPF8, KRTAP5-7, HPSE2, HAND2, OR8G1, FGFR1, SOD1, FASLG, TRIM29, CHST12, GPC6, SHMT2, PSMA7, APOC4, NFATC4, AGER, DUS2, APOA2, GCGR, COX10, ATP6V1C2, RAP1A, RAB13, BIN1, NEUROG3, MYL2, CPLX1, POU2F2, GGTA1, PRDX5, H3C8, RDH12, BACH2, HOOK3, KCNMA1, ACTA1, TBL1Y, WNT2, SAT1, CLIP1, KLHL25, EHD2, CA6, TCN2, EIF2S1, APOA1, ARL6IP4, COX4I1, CHAC2, NPNT, NEUROD2, SOX2, RESP18, NODAL, FANCI, PSD4, ATF4, CDC73, CLN8, WNT6, PRKAB1, ACVR1, PARL, STEAP2, MYH10, HK2, ZNF260, F2RL3, NEFH, SOCS1, MAVS, UCHL3, TAAR6, RFC2, PARVA, MYOG
Column: pone.0200003.s006.txt--Unnamed_500

Genes (314): CDKN2D, CAV1, CD180, CCT7, SNX1, TRADD, ATP1A1, MT1H, SULF2, CCDC88A, NUP153, BRK1, MED1, CALR, HIPK3, GATA2, DGAT2L6, RASGRP1, IFI30, COL1A2, NOTCH1, LRP1, QSOX2, BBS2, PRKN, CALM2, GULP1, BARD1, NRG1, ZNF346, INPP5K, ARL2, TNFRSF11B, QKI, BARX1, SH2D4A, SLC36A2, NEFM, ADCY7, FGF10, KLHL42, MAP3K9, RNF19A, TBC1D3C, H4C6, XRN2, RABEP1, PPP1R15A, MTDH, DYSF, SMAD4, SPO11, SPATA13, FIS1, RILPL1, RNF20, PLN, ANXA8, AXIN2, ITGA3, HNRNPK, CMPK2, USO1, AKT1, CARMIL1, ASPH, HLA-A, ABI1, CCM2L, BAK1, KIFC1, NUP88, BRCA2, KCNK1, ISL1, SLC39A11, IFNW1, ATP6V1G3, ACVR2A, SALL4, RAB5A, NUDT15, TIMM17A, BNIP3L, EPB41L5, POMK, CLIP1, MDP1, ATP5F1D, CDKN2A, PI4KA, ANOS1, NAPA, TNKS2, PTK2, DYNC1I1, LRIG3, KAT8, LCN2, CD8A, PSKH2, OR7G2, USF3, NPR3, IL1RAPL1, IFNA17, SLC39A7, CEP135, ATP11A, CNTN1, MAPK14, RSF1, RGS14, SPAM1, CASP7, CAMK4, ANAPC15, HSPA4, DMTN, MYOM1, PON1, TUBB4B, VHL, OR8A1, SRMS, PHC1, SSH3, SEMA4A, SLC40A1, RYR2, PERP, STRADB, SLC30A5, CALCOCO1, TMEM9, NFKB2, MAP1LC3C, PROM1, CDH13, CASK, STAT6, CXCL1, DET1, CISH, FGF7, TMEM231, CCL7, TRAPPC8, UBE2L3, TAOK3, PSAP, BCL11A, CAST, MARK2, ENDOG, SNX33, ACAD11, SLC24A5, PARVB, FGD5, CDC14A, MCUB, UBQLN2, CCNT2, DDX11, KAT2B, DNAH12, HNMT, ELK1, EXOC4, AP2A2, TBC1D22A, SETX, MSH2, SLC14A2, MYLK, APOE, RHOA, SMC5, B3GNT7, BPY2B, FZD10, FYN, WNT6, H2AX, RIMS1, BMP8B, BCL2, ATP5F1E, NCOR1, POLR1H, MYL1, AK5, SLC25A12, USP42, PER2, KPNA5, LATS2, AKAP7, RPGRIP1, ELOVL3, CTF1, PCDHB13, STXBP3, THRA, TAF7L, LRP5, FER, H3C6, FGF1, MRPL10, RAB7A, SCGB1A1, SYT15, HACL1, GPRASP1, F2, UQCR11, LFNG, KCNMB2, ANAPC5, ABCA1, PRKCG, CPNE6, ADGRV1, PCSK9, MCOLN1, CLC, PRDM9, TAF10, PRKAB1, H2AC15, BMPR1A, BMAL1, IFNGR2, GGPS1, RBX1, SLC37A1, RPS17, ARAP1, MC1R, SLC30A10, OR2T5, UEVLD, TIMELESS, TNIP1, HRH2, SHROOM3, HOXA7, CD80, CASP8, JUN, GDF2, SBDS, GRTP1, SRGN, IL13RA2, NONO, REXO4, GSTZ1, PSMD12, TAB1, PDE11A, CST3, IFNB1, IDE, COL18A1, IL31RA, TENM2, CRIPTO, WBP11, EIF4H, NUP93, BDH1, ZCCHC9, MAP3K1, GADL1, C2CD4A, PPY, CSRNP1, FOXB1, ADRA2C, AP1AR, CLCN1, BMPR2, STX1B, TPO, SCAP, POLH, RNASE3, LYN, TGFB2, ITM2C, MRE11, OR9G9, RXRA, DIRAS2, SWAP70, IPO9, CEP43, ATP2B2, RPL36, SALL2, ACTB, MRPL44, PTS, OR6F1, TRIB3, MKKS, UGT2B11, TRPV4, LIN28B, RASGRF1, SLC25A53
Column: pone.0200003.s006.txt--Unnamed_501

Genes (320): RFX3, TPR, CPNE3, SH3GL2, TCF3, P2RY12, UBA52, MYF5, HCRT, ENPP1, HSPA9, CLDN6, MYBPC3, STING1, TRIM62, SMAD7, ALG2, FTO, PRSS37, NFKBIB, IL6ST, TRPM2, TFAP2E, SH3GL1, LTA, LGMN, FGF19, RPL26L1, PDLIM5, FOXA2, SLC25A35, PDK2, AKR1B1, TULP4, DNPEP, PROM2, ANGPT1, EDN2, STK25, PTGER3, MRPL51, IL10, PARVB, PCSK2, PDK3, HLA-DRB1, NKAP, GATAD2B, RDX, AGAP4, PLCH2, TMX1, MUL1, FBXW5, JAK3, PLXNB3, PIAS2, PSMC1, CDC42BPG, CCNE2, ARFRP1, CIMAP2, MSH6, NTF3, PF4, BNIP3L, HDAC1, RTN4R, SLC34A1, MYL6, WNT1, CATSPER2, SLC15A1, CLDN23, ALS2, ADAM10, OXSR1, MUC5AC, TOP2A, SOCS3, AKT2, FARP2, OR52J3, NME1, COXFA4, GHRL, HOXB7, LRRC4, RPL27, ADH5, AKAP5, ACR, CENPQ, ITGAM, FFAR4, ADRB3, SORT1, ENTPD3, PDZD7, CCL3L3, STAT6, LDHA, KLHL2, KCNH3, SHC4, RBP4, KHSRP, LRGUK, FZD5, AGTR1, SASS6, PPT1, DCC, KAT2A, ACTA1, ANK2, ICAM1, RASGRP1, GAS6, TADA2A, TSPAN15, NOD1, MYH14, GABRA1, STATH, ROM1, RPL3L, PAX6, MGST1, C8orf44-SGK3, ZC3H11A, CIDEB, CDIP1, ALOX12, ANKS1A, TAF10, CDCA8, IPO4, CPAP, CPLANE1, FGF12, NAXE, CD80, RNPEPL1, LMO2, TMED6, TICAM2, SDR16C5, RTEL1, CREBRF, USP2, P2RY1, CDK7, CHMP6, CD244, CD2AP, SOX18, FARP1, MTHFD1L, NRAS, GORASP1, IFNA7, DOLPP1, SYNGAP1, NOS1, RHOQ, HRH2, OR5K2, PHB2, CD5, MIF, MAPDA, H2BC26, BSG, ILK, RARA, ADRB2, UCHL1, EMP2, PSMD7, EXOC8, RIN3, WTIP, ABCA12, SPON1, CREB3L4, OR7G3, TSPO2, CD9, RAB10, FXYD2, LMOD3, AURKB, TCIRG1, ACOX1, WLS, SGK1, ASB16, CNR2, BCL6, PTPRO, CPEB4, CYP1B1, EPM2AIP1, IL4, TNN, SCRIB, ARL2, ACTN2, TMEM175, CCR4, ANXA11, GSTK1, LMNB2, CDK16, CSF1R, SFRP4, ESRRG, PC, OR5AR1, DAPK3, DDX41, BAD, ZAP70, TNF, SDCBP, PKD2, SCNN1D, EIF4ENIF1, HTR2C, CRLF1, RCVRN, GNAQ, PRKN, YWHAG, GC, ORC2, BNIP3, TNIK, CLU, GSK3B, PLA2G10, PVR, NPR1, NUPR1, DYRK1B, ATP5F1E, ATF6, MAP3K7, FGFBP1, INO80C, EXT1, CLGN, RPS3, SCP2D1, RNF149, FUBP1, PIGT, SLITRK6, RCOR1, CENPF, ZNF346, UPF1, LEFTY1, TNNT2, MUC3A, TFDP1, FAM20A, SPINK1, LUC7L, ANXA1, MPP3, ELOB, EIF4E, FOXA1, STMN1, PPP2CA, PLK1, HNRNPA2B1, NCOR1, FAAH, MAPK14, TBX6, PBX1, MAPK7, DEPTOR, IMPA1, NME7, PIGM, CALCA, NABP1, HSPD1, CD2, NETO1, SLC9A3, PARD3, EXT2, FGF18, CTNNBIP1, THRB, ATL3, TDRD12, RAB1B, PRKCQ, PEA15, KCNK6, AP1S3, NT5E, CLCN5, KCNH1, KCND1, PTH1R, CLEC4E, VPS13B, RRH, NHERF4, KRT8, P2RX4, GAPDH, H1-7
Column: pone.0200003.s006.txt--Unnamed_502

Genes (316): FFAR2, B4GALT6, SNW1, WWC2, SLC35A2, RAB11FIP3, POLH, TMED10, GIPC1, CD8B, ASIC4, BRCA1, SEMA6D, CSNK2B, MMAA, OPHN1, MFF, ACOT12, RGS14, ACKR3, MAD2L2, KIF20B, DNAJA3, SYT17, SLC35E3, CBY1, RRP7A, TUBB2B, BID, P2RX2, RUNX2, RNPS1, PRKRIP1, FOXC2, INHBA, PLCG2, SMAD5, LDHAL6B, TTC3, PDE6A, COMMD3, JPH3, ENPP2, KRTAP3-3, SYNGAP1, EDEM1, MAN2A1, TLR4, PI4K2A, CIT, UGT1A10, B4GALNT1, CTNNB1, PSME1, PFKM, EDN3, GOLGA8B, SNX9, SDHC, MSGN1, TGFB1, ILK, INPP5K, ARPC2, TRAPPC4, SLC20A2, TFAP2B, ALPL, SLC12A2, AQP2, DLG4, ADM, KCNC1, CHL1, ASNS, MAPK9, CPE, UBC, DOCK8, GNPAT, RBIS, OPA1, CLSTN3, CHMP4A, INPP5F, CAMSAP2, GPD1, COA6, UBE2B, NLRP3, TACC3, TMTC2, RAP1GAP, CCNH, OR51B6, NR2C2, SLC52A2, ATP10A, SLC30A3, PICK1, SLFN14, BRAT1, MYH7, ZBTB32, SLC27A1, CAMK2D, CDY2B, AMACR, RBBP8, PIM3, MBD3L1, PISD, PDE6G, GORASP1, ABCD3, SERPINB9, ATP23, PLK4, POU6F2, WT1, IGF1, BBS2, KIF9, OR2A42, GYS2, WNT10B, HDAC9, OR7A10, SIN3A, TRIM24, CAPN1, SMC3, ZC3H12A, TGFA, CAMK2A, NRG2, MEN1, CYBB, FLRT3, ADPRH, SUN2, CPNE5, NDUFA8, WDR74, NDUFB7, FKBP1B, ARRB2, ADARB1, SLC30A5, FBN1, PCYOX1, SNX3, PRAMEF4, AKAP5, DEFB130A, RCC2, SMAD7, SOX6, DAB2IP, ATP5F1B, ICAM1, GLRA2, ARHGAP35, ITPA, FYN, WBP11, SLK, BSG, TSEN2, KLF6, ATRX, UFL1, MARK2, MSH4, SMARCAL1, VNN1, EGLN2, MAP3K8, HNRNPD, DMRT3, CYP17A1, OBSCN, HS2ST1, HES3, CRAT, SLC37A4, MAP9, SYCP3, STX16, PRELP, OTC, MYO5A, PRKACA, VPS13A, CLEC4C, ADGRL3, OR8S1, MUC4, GSDMD, EFTUD2, ICE1, RPS10, SHMT1, LMTK2, WDR62, NUDT16, OR2W1, MBD1, PPP2CB, TAX1BP1, MNAT1, ROCK2, DDIT3, FAS, FXN, ZNF264, EXT2, PRKCD, MUC16, MUSK, PCP4, FAR1, PSMD10, GNA15, MAGEA3, URI1, LEP, TNIK, IL12A, AKT2, DAB1, ITPKA, HSP90AB1, PTPN14, MARCKS, MARCO, PRKCZ, PIK3CA, OR8B8, OR4C11, VPS4A, MAPK3, TNR, MTHFR, ERI3, EGFR, NEUROG3, CTNNA1, SLC35B3, SP100, DDX60, ATG14, PSMA5, SMAD4, POLG, PHB2, PLA2G4B, ARL6, MEGF8, HP, GRXCR2, BLOC1S5, GGT1, RYR2, FXYD5, RASSF2, TCIRG1, PSMB7, CYP26B1, ACVR1C, FRMD7, PAFAH1B1, MYO5C, UCHL5, NPY1R, POLR3A, TNFRSF8, MLXIPL, CBS, CDK2AP1, DOCK2, PRDM12, THY1, DPYSL2, SEC23A, CX3CL1, HVCN1, OGT, MGARP, NOS1, TUSC3, USP1, HYAL2, DENND6B, GSTO2, RFTN2, SLIT2, UBE2I, PPP1R27, PRELID1, TBC1D22B, MICALL2, RELA, CCL2, WNT5A, TRIM23, DCSTAMP, H2AB2, SFTPB, PCDHA9, HDAC5, PCSK9, GPR4, OR51E2, PCDHA6, UTRN
Column: pone.0200003.s006.txt--Unnamed_503

Genes (314): SIRT6, POLB, ATP2A2, COG3, TLX2, NODAL, CDK1, STK36, EPHA8, OR5M3, NPM2, RAB11B, AGTR2, MAP4K2, CRYL1, KIAA0319, GSK3B, COMP, PAM16, CD40LG, EPHB3, TELO2, FURIN, PLS3, FFAR1, OR1Q1, CCK, PRELID3B, PIK3AP1, GAS6, GPHN, TERF1, UBE2Q2, TIPE3, PPID, COQ10A, ARRB2, PKD1L2, SMAD6, HDAC9, SAMSN1, CTSL, ARHGEF2, HFE, MED1, KCNMB4, UPK3A, PCCA, TNR, FBXO2, GTF2H4, ANKS1A, CXCR4, TSEN54, ARSB, STAT2, MED14, EMP1, MTERF2, EIF3M, OR2T27, NR5A2, EGF, AKAP7, NFE2, CPA2, GLA, DFFB, PDE3A, SLC17A3, RAB6A, TBK1, PODXL, PCDHB16, CA5B, GHITM, INPP5B, CIB1, IFT140, ANKRD28, PDGFRA, RORB, RYK, SCN1A, OR5H15, G6PD, NPC1, USP9X, IGFBP4, SETD3, TLX3, DRD3, ARF6, RAMP3, KIFC1, PIK3CA, ABRAXAS2, IL23R, PRKACA, HERPUD1, PPM1F, METTL17, TBX3, FBXO45, SFXN3, MUCL3, LONRF1, DLGAP5, AIFM1, CDA, RHOG, DDX39B, NCK2, CPAP, FLT3, OR7G1, TPR, DAXX, PDZD11, KCNJ1, STK4, XCL1, SLC28A3, PTPN23, SHANK1, GCN1, CCT4, ATP6V1E1, FOXF1, DVL1, NF2, RIGI, ECI1, SPTA1, ADA, CPS1, PLSCR1, CBL, HIPK3, PLN, PSEN1, CCNB1, LPL, TEAD3, DYNAP, CD3E, TMED7, PLAU, PPP1R3D, ATP13A2, GPR37, ASPM, STAT5A, TBC1D3, NCOR1, ADSS2, C8A, ATP2C1, SLC6A19, SMAD4, DNM3, CLASP2, HLA-DMA, CD109, APBA3, HMGB1, MAP1B, NAGS, ATP8B1, NLRC5, ZNF532, LCK, LIMK1, IL4R, COL1A2, IL31RA, NEDD4L, ACSL4, GBX2, KCNE2, MMP9, MSC, MYH11, BCL3, PIAS4, AR, ADK, ACVRL1, PIK3R3, MYO3B, ZP2, R3HDML, MAGED1, NSA2, NTRK1, AZI2, CD55, TRIP10, USP19, ABHD12, KIRREL1, NOX4, B4GALT5, CDK5RAP3, GTF2F2, NREP, IFNA6, PCDHB5, TBC1D5, ZNF639, CCL21, ASMT, HNRNPA2B1, SNRPD1, TNFRSF14, PNPT1, DNAJA3, MACROH2A1, PKNOX2, AMIGO1, RRAGA, NACA, CBX7, KDM1B, KAT2A, OR56A1, SYT9, HAMP, PAX9, GOPC, CAV2, TF, CSNK2A1, LVRN, BLOC1S1, RAB1A, SAMHD1, KIFC3, HES1, SENP5, CHRNA10, XPO7, TRPM7, SEC61A2, CNTROB, GSK3A, DNM1L, CCL3, MYH14, UBE2A, DCAF16, NLGN1, MPP7, ITGB1, ALDH1L2, BAIAP2, EPOR, CCDC47, SCO2, TXN, BTG4, CALM1, AARS1, CAMK2N2, LIG4, OR8J3, BSND, POLR2B, OR2L8, TRIM29, HSF4, FZD10, OPRD1, DENND2B, GRIN1, SMARCC1, CCDC124, OVCH2, OR4D2, RPS6, SDR16C5, SMAD2, RPL30, LIN28A, FZD1, CCL3L3, NHP2, UBAC2, BMPR1A, EXOC4, SP5, ECPAS, LRRK2, MCL1, FA2H, TBCA, PHF8, NDUFS1, ARHGEF17, IL2, DYRK1A, SPTBN2, ADCY8, BMP2, HLX, KRT12, MEX3C, QRSL1, BRCA1, BCORL1, PSMC4, SHH, CRY2, ZFHX3
Column: pone.0200003.s006.txt--Unnamed_504

Genes (313): GNAQ, NEURL1, HTR3A, POU4F1, SRP9, SEC22C, DENND1B, RAB5B, TP73, SERPING1, SDC1, MRPL24, NQO1, TLX2, HACD1, MAP3K9, HYAL2, ERBB2, TAB1, EPHA4, STK3, RHOC, RELN, SYT17, TKT, BANP, GDPD5, FBXO25, CEP19, NUFIP1, CEP76, PFKFB2, ERBB4, MRPL51, HTR2A, ITGB3, GRIK1, GBA3, MLLT11, UBE2S, DCLK2, SERPINA4, OR13C3, ZC3HC1, ANGPT4, CCN2, PIP5K1C, ACACB, EIF2AK2, CAMK1, AIMP1, NOP10, STRA6, PDE5A, SURF1, EPCAM, KLHL10, NIPAL2, FUS, ZDHHC17, SLC30A3, SPIN2A, XCL1, SRC, SLC6A18, GABPB1, ADAM9, RAI1, RAB38, LRSAM1, MUSK, DDX41, NSA2, ARPC2, GUF1, ALCAM, ATP5F1B, DCAF12, PPP1R10, GATM, PTPN2, HEMK2, CDX1, ADCY3, HLA-E, EMG1, CAV3, MTBP, TRIM72, GOT1L1, HTR1A, FECH, STAC3, ADM, LINGO1, IL6R, STAR, KRTAP5-3, PPRC1, TNR, SAG, WNT10B, DDX20, SIRT1, RYR2, SCFD1, PYGL, PTPRR, RPH3A, CD3G, XDH, ODAM, EIF4EBP2, HNRNPK, ENY2, HIF1A, CTNNA3, UBD, ZRANB1, TIAM2, TARBP2, L2HGDH, DCN, CAMK1D, SMAD2, OR10K2, SORL1, BUB1B, STMN1, FAM89B, KDM3A, PPARG, TMX3, OR2T10, HAVCR2, ATP6V1H, EIF2AK4, COX7A2L, ARF1, ADIPOR1, PGAM2, SLC38A11, PLD6, FBLN1, ADA2, CALY, CXCR3, RPS27A, SPHK1, ASIC2, HTR2C, ZNRF3, RFWD3, ENTPD4, PPP2R5B, NDOR1, CDKN1B, DAGLA, MYPOP, TWF1, GSK3A, CCN1, UBE2A, RORA, PAX2, ECM1, CD19, SLC26A5, SYTL5, GATA3, PGK1, FEM1B, ROBO1, NR1H4, PPP2R1A, GFRA1, PSME3, PSMD12, BBS5, NDRG4, ZNF8, RANBP1, CYP26B1, PDCL3, ELANE, OTUD4, BST2, RBMXL2, TH, SCARA3, NOS1, VGF, ANXA1, SHROOM2, CLSTN3, TBX1, PRKAB1, GHSR, PLA2G4F, APP, APC, NRXN2, SAP130, SORT1, CD163L1, LRRN1, TRPC7, P2RX7, SLC26A1, CLSTN1, DDO, DNPEP, SIGLEC5, RBBP6, IL6, ATP5MC2, OR6C68, CDK5R1, GLRA1, IHH, SLC6A12, HSPG2, TAS2R41, CBARP, NAT10, MGAT1, RPL23, FASLG, ELOVL2, NSD2, ITGA2, PSMB4, QDPR, ANGPT1, ARFGEF2, MMP2, ISL2, TDRD12, SNCAIP, BCL2L1, SLC38A2, SNW1, ADGRG3, CXXC1, PIGQ, WASL, PRKACB, TPR, DRD3, RS1, PCDH20, NFE2L2, TERF2IP, HTR7, RPS3, HFE, SPDYA, GSPT2, CALN1, PTEN, AQP1, AMBRA1, KRTAP25-1, SNCG, STING1, ZFYVE28, TFDP1, CWH43, HDAC6, NMUR1, SLC25A42, ATP6V0A4, RNPEPL1, CBX5, OVOL1, HLA-DMB, ARRB1, IDNK, DIAPH3, BRMS1, ZNF536, RAB33B, KCNE2, PIBF1, LRP5, NRG1, FBXO39, SIAH3, TAF11, CD244, RGN, PRDM6, ITPKA, PTGR3, SGSM3, CDKL2, NDEL1, AKAP4, AJUBA, OSR1, FOXO3, MTNR1B, SFPQ, PPM1L, FGF13, QSOX1, OR2T35, ZNF268, INPPL1, DEFB129, OAS1, PFKL, H1-2
Column: pone.0200003.s006.txt--Unnamed_505

Genes (307): PCP4, BCL2L11, ACTR3, HGS, IL20RA, HYOU1, PSEN1, SFRP1, POLR2M, MGMT, LRP4, ETV2, EPB41L5, N4BP2L2, CRTC3, CTTN, GADD45GIP1, NR1H4, SPIRE2, NLGN3, BCL2, KCTD11, ME1, OR8U3, OR13C4, NODAL, MCOLN1, UGT1A8, SCD5, CPT1B, TMEM165, FXN, LATS1, RNF168, KDM2A, DYRK3, OR13F1, PIGS, CTF1, PPARD, MBD3L2, PAX1, CDK1, RPS6KA6, TGFBR2, RHOQ, CEP57, SELP, MYOF, GNG10, GINS4, TENM2, NR3C1, TCIRG1, SRC, DRD2, SUB1, DDB1, PDCD6, FGF23, PRKCE, EFNA5, LOXL3, AIFM3, SEC23IP, TCIM, POLE4, NAGLU, FGR, FBXO32, RPF2, RBMY1A1, SCARB1, SYT16, RNF181, FES, ABCC6, PSMA3, PPP3CB, PKD2L1, CD2, SLC40A1, SPAG9, RFTN1, CAPG, WNT11, KATNA1, MATK, TAC1, CALU, HTR1B, CHEK1, RAD54L, ZMYND10, KIF23, OAS1, POLR3C, IL24, IL26, TXNL4A, AMELX, PRIM1, KRT73, TRPC1, JAG1, PRDX1, REEP2, KCNH1, NOL3, DDR2, GNRH1, TPCN1, UBE2E1, RIPPLY2, GADD45A, STAT5B, INPP5D, BCL6, GOLGA7, PTK7, NPHS1, JAK3, NPNT, STMN2, TF, OR51A2, TPI1, ANXA5, RRAGC, PTHLH, TRAF6, SPANXB1, FRAS1, PACRG, STX17, GPC3, GIPC1, ADAM17, TBC1D13, TET3, TIMM44, SOX3, CATSPERB, ADIPOR1, JAK2, NAP1L2, STAT3, BHLHE40, CPT1C, IL16, AK2, SMARCD3, PDGFRA, SYNJ1, DMTN, CACNA1A, ATP5F1E, TBC1D19, DEFB129, ASS1, HMOX1, LHX2, PSMB10, DARS2, PCDHB2, NDC1, SEMA4F, SLC25A20, RAPGEF1, CNOT4, NRXN2, RAB11FIP3, RHOG, CLEC6A, MATR3, ODAM, CATSPER1, SCIN, HSPA5, SLC35F3, ACP1, CLIC1, BECN1, P2RY12, CALCR, SLC6A18, TRIP12, WNT7B, SELL, S100B, IFT56, LIMD1, SCO1, RNF220, ATP5F1A, TAS2R46, YRDC, CIITA, DRD4, ABHD6, ANKH, H3C6, OR10K1, RPS25, MECP2, OLIG2, CHPF2, FOXA2, GOT1, LGALS9, F9, SPIB, FLOT2, CLN8, IL13RA2, OR4D10, RFT1, CRHR1, CNTF, BMPR1A, SNAP25, DYNC1I1, HDAC8, YWHAH, PCYOX1L, P2RX3, TP53INP1, PSMD14, MOV10L1, STXBP1, CAMK2D, GPR152, GJB6, ZNF382, SLC35C1, ATP6V0D1, HFE, POLDIP3, PINX1, LYN, PPP2CB, KRT74, CISH, DTL, ATP6V0E2, MAP2K6, UCP2, OR10J4, KAT2B, DCLK1, SOX18, SLC2A2, CHRNA10, PLN, SGO1, NR2F6, HDAC5, RAPGEF6, MMP16, SPARC, RPL39, COQ4, NEK10, ANK3, ELP2, GFM2, NAP1L1, DISP3, PTPN22, OR4A47, AP3S1, GRPEL1, SLC1A4, ATF5, PGA3, SEC24D, SSX2IP, CHRDL2, OR51Q1, TPR, EFNB3, MAEL, SNAI2, HMGCL, GALR1, WNT7A, BCAS2, COQ2, BBC3, ALS2, USP48, MAP3K20, SGK3, FFAR1, P2RX1, BSND, PTPRC, VARS2, ALPI, NOS1, AWAT1, CYTL1, DCTPP1, DYNC1I2, KCNJ18, MED21, SORL1
Column: pone.0200003.s006.txt--Unnamed_506

Paper: PMC6049916 (part 105 of 145)
